Paper: PMC11964103
Source: Rummagene, which extracts columns of genes from supplementary tables. Genes are given as human symbols even where the study used another organism, and not in the table's order.

Column: KJM2-41-e12948-s001.docx-0-Gene
Genes (6): ZNF814, LRPAP1, MAP3K2, GAPDH, FCMR, YWHAB
